Paper: PMC7526255
Gene lists read by software from the paper's tables and supplementary files (Rummagene). Names were converted to human gene symbols, whatever the organism studied; row order is not kept.

Column: 12885_2020_7448_MOESM7_ESM.docx-0-
Caption: 6. Despite the limited data, correlative analysis of drug sensitivity and gene expression (ArrayExpress, https://www.ebi.ac.uk/arrayexpress//experiments/E-MTAB-2**7**)  Additional file 7. Expression levels of genes correlated with cellular sensitivity to 4 key drugs
Genes (7): TP63 STMN1 TP53 CD274 STXBP4 KDR TUBB3

Column: 12885_2020_7448_MOESM4_ESM.docx-0-Target_protein
Caption: The numbers of patients evaluated as demonstrating positive expression were 98 (68.1%) for STXBP**4**  Additional file 4. Expression Score: Immunohistochemical staining of target protein in 144 LSCC patients
Genes (6): KDR CD274 STMN1 TP53 TUBB3 STXBP4
